Paper: PMC12854024
Gene lists read by software from the paper's tables and supplementary files (Rummagene). Names were converted to human gene symbols, whatever the organism studied; row order is not kept.

Column: mmc2.docx-0-Gene_Name
Genes (9): ALB APCS C3 HBB TTR VTN APOE SCN2A APOA4

Column: mmc2.docx-1-Gene_Name
Genes (7): COL6A3 APOE VTN APCS CLU APOA1 C9
